Paper: PMC9519484
Source: Rummagene, which extracts columns of genes from supplementary tables. Genes are given as human symbols even where the study used another organism, and not in the table's order.

Column: main.nxml--Sample_Code
Caption: of the studied chemical compounds, expressed as μg/g dried crude samples, were presented in **Table 4**  Phytochemical compound contents found in the crude extracts of the studied indigenous edible plantsCA (ug/g)S1S2S3S4S5S6S7S8S9S10S11S12S13S14S15S16S17S18S19S20S21S22S23S24S25S26S27S28
Genes (16): RPS13, RPS26, RPS5, RPS24, RPS20, RPS16, RPS18, RPS21, RPS28, RPS15, RPS19, PSMD1, RPS27, RPS25, RPS23, RPS17
